Paper: PMC11532539
Source: Rummagene, which extracts columns of genes from supplementary tables. Genes are given as human symbols even where the study used another organism, and not in the table's order.

Column: 41467_2024_53758_MOESM1_ESM.pdf-1-HACL1
Genes (12): CCNB2, MICAL2, PLK1, JAK2, SSBP2, CDCA2, CDKN2C, MYNN, DEPDC5, P4HA1, CDCA8, H4C2

Column: 41467_2024_53758_MOESM1_ESM.pdf-1-GHRL
Genes (8): MAP3K8, BRSK1, DEPDC5, VWA2, DLGAP5, UGT2B10, CCNB2, PKIB

Column: 41467_2024_53758_MOESM5_ESM.xlsx-Sheet1-Unnamed_3
Genes (6): KLK2, ABCC4, UAP1, KLK3, NKX3-1, DHCR24

Column: 41467_2024_53758_MOESM6_ESM.xlsx-Sheet1-Supplementary_Data_3_Neighbors_of_androgen_response_genes_and_their_dominance_status_0m_30m_4h_16h_72h
Genes (88): APPBP2, RAB4A, TSC22D1, DNAJB9, HERC3, XRCC5, KLK3, NGLY1, TPD52, PIAS1, ACSL3, AZGP1, GSR, CAMKK2, NCOA4, MERTK, PTK2B, ANKH, XRCC6, CDK6, PTPN21, DBI, KLK2, MAP7, CCND1, HMGCR, HPGD, SAT1, RPS6KA3, HOMER2, B2M, SPCS3, SORD, SCD, SPDEF, ABCC4, B4GALT1, FADS1, ALDH1A3, DHCR24, ELL2, CCND3, IQGAP2, STEAP4, CENPN, ACTN1, ELOVL5, SLC26A2, INSIG1, SGK1, GPD1L, ELK4, SRP19, PA2G4, VAPA, MAF, UAP1, HSD17B14, KRT8, ADRM1, UBE2J1, PGM3, GNAI3, CDC14B, ZMIZ1, SEC24D, NDRG1, FKBP5, TNFAIP8, SRF, ZBTB10, MAK, TMPRSS2, STK39, SLC38A2, RRP12, PDLIM5, ABHD2, PMEPA1, SMS, ITGAV, HMGCS1, ADAMTS1, NKX3-1, MYL12A, INPP4B, IDI1, LMAN1
